Paper: PMC12439397 (part 1 of 2)
Gene lists read by software from the paper's tables and supplementary files (Rummagene). Names were converted to human gene symbols, whatever the organism studied; row order is not kept.

Column: 13062_2025_691_MOESM3_ESM.xlsx-Sheet1-Gene
Genes (20): CD163, SPON1, ELOVL2, SLC38A11, PDGFRA, MFAP5, RSPO3, GLDN, MOG, FGF7, HMOX1, ITIH2, VSIG4, SULF1, CNTN2, LGI1, GAP43, TSHZ2, SVEP1, THY1

Column: 13062_2025_691_MOESM5_ESM.xlsx-Tregs-gene
Genes (1267): ZHX2, RNF145, ARB2A, GALK2, ACSL4, CPEB3, RAD50, PATJ, ZMYND11, DYRK1A, TTC13, USP3, ABCC1, ERC1, COMMD1, MBOAT1, FAM107B, USP15, SEC31A, ADAM10, ARHGAP25, PARP8, SPATS2L, DHRSX, BAZ1B, CCDC18, BCAS3, UVRAG, PRKCB, ZNF236, DCAF5, CNTRL, PSMA1, ATXN2, PDE4D, RIGI, RANBP9, DIPK1A, XPR1, TRPS1, BCL11B, IL7R, IVNS1ABP, EIF4E3, SLF2, WIPF1, MGMT, BRWD3, PARP14, SLC6A6, CHD1, ELOVL5, CTCF, ARMH4, ZNF83, UBA6, KPNB1, TBCK, CTDSPL2, KIAA1328, TTN, NMT2, PDZD8, PTK2B, NFATC2IP, NEK7, RNF149, LCP2, UBASH3B, CSDE1, CHMP3, ZSWIM6, CMIP, CD58, NCK2, TRERF1, ICA1, MDN1, ZDHHC21, RABGEF1, MAP2K4, HCLS1, SPPL3, TIGIT, SPECC1L, PTPN7, GIT2, USP25, MGAT5, NDUFAF6, NAA50, MALT1, MBD5, EML4, RNF4, DNAJB14, SUCLG2, PABPC1, KIF2A, RHBDD1, NRF1, ADCY7, DNAJC1, ATR, NUFIP2, GBF1, VAV1, PAG1, RPS6KA5, MTFR1, IL4R, ATP11A, ZFP36L2, MBNL1, GLB1, ZFYVE28, TET2, DCAF6, FAM13B, ZC3HAV1, HLA-E, ZBTB38, ACTN4, OSBPL3, DIAPH2, UBE4B, CCDC14, SMG6, FBXL20, CYTH1, FAM53B, FNBP1, FBXO42, MINDY2, PREX1, CEP128, PTPN22, SYTL3, WDPCP, KMT2A, ANAPC16, CLNK, HIBCH, CAMTA1, STAU2, PDCD4, EZR, IKZF3, RABGAP1L, RNF34, ARID5B, EMB, XPO4, SCML4, ATP11B, STAT4, GATAD2B, FKBP5, NSD2, RAB1A, ITPR2, HOOK3, RAB11FIP1, ZC3H12D, FGD3, KDM5B, DDX60L, GMDS, MAN2A1, SLC60A2, EFR3A, NOP58, SGPP2, MT-CO1, ZNF407, ABHD18, N4BP1, GSK3B, EIF3H, XPO1, SLC39A11, CBLB, CLASP1, GNAQ, ANKH, ZNF800, AOPEP, CGGBP1, PPP3CC, RICTOR, TNIP1, WWOX, ASB3, NCOA2, PBX4, RNF13, ADGRE5, TRMT11, TRIM38, CNOT2, ACYP2, DENND6A, LEMD3, NT5DC1, CEMIP2, DOP1A, LEPROTL1, ERCC6L2, MFSD6, PPP4R2, PPP1R16B, KLHL24, PARN, MCU, CDC14A, PHACTR4, HIVEP3, ODF2L, MDM2, PTPRJ, SLC25A26, CYTIP, PCMTD1, VPS54, GPRIN3, DDX5, UXS1, PBXIP1, UBE2B, MAP3K2, FCHSD2, ESYT2, EIF2AK2, APOLD1, PJA2, PSMB9, ZBTB1, FXR1, TASOR2, ITFG1, PPP3CA, SGMS1, FYB1, RERE, SGPP1, AKAP9, PPP1R21, ATG7, CAPN7, REL, PSPC1, STK17B, GBP5, MCL1, DOCK10, PPP2R5E, RAB8B, TNIK, FAR2, CREBRF, CTSC, CHCHD3, CD2, SND1, WASF2, HLA-B, HUWE1, MIGA1, EIF4G3, KAT6B, TBC1D1, RIPOR2, SIK3, FAM222B, CDK14, CHD3, PEX14, ST3GAL3, IL10RA, GNB1, VAV3, PTEN, NSF, RASA1, PIKFYVE, PHF20, MSI2, SESN3, ITPKB, RAB7A, FAAH2, CLIP1, BICD1, DGKZ, LAPTM5, MYO9B, CDK17, MAN1A1, STAM2, NR3C1, SYNE2, MTR, XPO6, FNDC3B, CYRIB, GCC2, TOX, MSH3, CD84, STK17A, CCND3, AFF4, CWC27, TSPAN14, LCK, PARP4, CENPC, GOLGA8A, LMBR1, STAM, AQR, TNFAIP3, TRAF3, MGA, HLA-C, INTS6, PCNX4, STAT3, PRIM2, ITSN2, IL6ST, LATS1, CSTPP1, MAX, FBXO28, MAPK6, GRAP2, SFMBT2, COMMD10, PBX3, LDLRAD4, FBXW7, L3MBTL3, SLC44A2, TMSB4X, TBC1D8, EPSTI1, WDFY2, PRKDC, SMCHD1, MTMR3, ARHGEF7, ZNF721, TM9SF2, TARS3, NUP210, MBP, NLRP1, ETNK1, RB1CC1, PHKB, RAP1B, TMEM156, DOCK8, MAP4K4, HP1BP3, TMEM181, TXNDC11, KDM4C, PTP4A2, RREB1, NLRC5, ST6GAL1, WDFY1, NBAS, PCNX1, OPTN, FBXW4, RIC1, MRPS31, TSC22D3, EXT1, CARD11, RYBP, TMEM245, RORA, ANKRD36C, SFI1, ERCC5, NEDD9, TBC1D5, WDR44, ZMYND8, MAP2K1, ANXA6, RAPGEF6, UHRF2, WHRN, MACF1, FANCL, STRN, CFLAR, FOXJ3, MAGED1, HIVEP2, GCNT1, TBCD, SIDT1, ZFAND6, KDM2B, ATP8A1, PPP3R1, POU2F1, PCCA, EIF5, RASA3, GNG2, LRBA, CHIC2, NFAT5, TG, E2F3, PACS1, DGKH, EMSY, MBD2, ATF7IP2, UNK, SP100, ZBTB20, AFTPH, TBC1D4, EIF3A, SEPTIN9, CAST, INPP4B, TAF1, ANKUB1, RNF38, MAP4K3, ERBIN, IQGAP1, GNPTAB, TNPO1, RALY, CWF19L2, RPP38, LNPEP, MYO5A, SNTB2, MICU2, CRYBG1, PCSK7, R3HDM1, STIM1, TPM4, IREB2, FOXN2, URI1, UGP2, NCALD, INSYN2B, ST8SIA4, XPC, ITPR1, LRRFIP1, RIF1, CMTM7, TUT7, SMURF2, TMEM87A, ASXL1, CNOT6L, ZAP70, KPNA3, GRK5, ATM, METTL15, FUT8, PIP4K2A, ARMH3, HECTD1, CNST, GPHN, APBB1IP, CD96, TENT4A, TPK1, PCED1B, ARHGAP30, RAB27A, ARHGDIB, SUCO, CLINT1, ZNF292, RAPGEF1, UBR2, LEF1, MFHAS1, IL18R1, PPP1R12B, SLC25A12, MIB1, QTMAN, EXOC6, SRSF10, RFX7, LDAH, HECA, DGKA, AMBRA1, CERT1, CD47, YWHAZ, ACTR3, CCDC91, ANKRD28, PRKD2, ADAT2, SUSD6, CDK6, ENSA, GBP2, RAP1A, METTL16, ACAP1, SORL1, HERC6, NFATC3, CASP8, AATF, THADA, CDC73, WWP1, KPNA1, PRKCA, GNA13, SLC20A2, SLFN12L, SUPT3H, SHPRH, STAT1, LUZP1, EPC1, YEATS2, MANBA, RNF213, AHCTF1, CCDC88C, ADK, PTPRC, PPM1B, KLF12, ATP2B4, PHLPP1, RTF1, BBX, TMC6, CRLF3, ZC3H6, DUSP16, ACOT9, MINK1, COA1, MORC3, UBQLN1, SMURF1, ATXN1, TPM3, AKNA, BABAM2, HMBOX1, SUZ12, ALG13, DOCK2, ATF7, SMC6, RLF, BTRC, LAYN, RC3H2, AAK1, FAF1, RILPL2, PCGF5, GABPB1, ARHGAP15, ZNF518A, SNX9, SEL1L3, PICALM, PTPN4, NIBAN1, SMC5, SLC7A6, SMAP2, SEC14L1, PLEKHA2, ZNF644, PPP1CB, ZDHHC20, CCDC141, SP110, CBFB, RANBP2, MLLT10, CIRBP, NSUN6, ABLIM1, WSB1, DYNC1H1, MAST4, ZDHHC14, LCP1, MEF2A, GRB2, UBE2R2, SKAP1, IL2RA, GOLM2, SEC63, ARL15, CASK, RFTN1, DIP2B, PIK3C2A, MCUB, EVL, SRSF4, PSME4, SLC38A1, CD53, GALNT10, TGOLN2, INKA2, RASA2, DNMT3A, GPR155, RUNX1, CPD, ZNF91, IQSEC1, FOXO1, USP12, SIRPG, AP2A2, SCFD2, GOLPH3, PPP2R5C, NSMCE2, OSBPL8, TMEM65, MORF4L1, BORCS5, NFATC2, PIK3C3, SUB1, CELF2, MAPKAP1, LMBRD1, SAMHD1, SEC13, YLPM1, FBXL17, SSH2, DNAAF9, TRIM56, TTC39C, ZNRF2, ANKRD44, ZBTB35, EIF5B, MICAL2, AHR, ESR2, ITK, IPCEF1, PHF3, DENND1A, PTBP2, DDX24, HLA-A, TIAM1, ZXDC, BMPR2, AEBP2, STX12, ZCCHC7, MCPH1, PRKACB, TDRD3, RAB11A, ZNF280D, MT-ND3, SRBD1, CHD9, UBA2, NUP153, ATP2C1, DISC1, SLMAP, ARPC2, FNDC3A, PDSS2, XRRA1, KIF1B, ETV6, SLAMF1, KCNAB2, RAP1GDS1, TSG101, KDM6A, TMEM123, CCM2, MAN1A2, HYCC2, RALGAPA2, JAK1, RAB3GAP1, CBFA2T2, JAZF1, BAZ1A, COG5, TMEM131L, ZNF609, CDK5RAP2, AGO2, ASCC3, SCAPER, PARG, GLCCI1, MDFIC, KLHL5, SEPTIN6, UBE2H, KAT2B, ADD3, GNAS, HLCS, USP48, SRP54, TOP1, SP140L, CYFIP2, SNED1, FOXN3, KLF6, VPS50, HERC3, RALGAPA1, CTNNB1, CCDC66, ST3GAL1, TBC1D2B, STAG1, PRORP, ENTPD1, PDE3B, DDX60, STK38, RHOH, PCNX2, NDUFV2, LPIN2, CAMKMT, NCOA3, SPATA13, YME1L1, AFG2A, JAK3, CUX1, GALM, OTULIN, ATE1, SP4, TRIM14, TFCP2, AFF1, MCCC1, SRGN, ELK3, AGO3, PTPN1, RAB6A, ANTXR2, SH3KBP1, GPBP1L1, LY75, PARP9, TAOK3, SAMD9L, ITGB1, OXCT1, HNRNPLL, G3BP2, ASAP1, GOSR2, GLS, CAMK1D, CCDC6, XIAP, USP32, SHLD1, AUH, CD4, LRCH1, CREB3L2, TTC7A, PDE7A, MED15, TLK1, HNRNPA2B1, MAPKAPK2, TULP4, PIGN, TBL1XR1, GOLGB1, PIK3R1, POLR2B, PATL2, FCMR, ATF6, BANP, SMARCA2, PIK3R5, NCKAP1L, UBAC2, PHF14, DPYD, CDKAL1, SPTAN1, KIF13B, ISG20, BICRAL, CASP4, MTMR1, ARID4A, KTN1, FLI1, MAP3K5, SUMF1, C2CD5, HERC5, LARP4B, SP140, HMGB1, RFX3, CYBA, SCLT1, NT5C3A, PTBP3, HERPUD1, MSL2, BCL2, HELB, ELF1, RBL2, JMJD1C, FMNL1, PHF21A, CHURC1, LRRC8C, SEC24B, N4BP2L1, RAD51B, CBL, RPAP2, AKT3, RESF1, ATAD2, MICAL3, SOS1, TENT2, LMTK2, TRAPPC9, KLHL20, ITGAL, TNRC6A, SMYD3, ZC3H7A, ETS1, CCNH, AHCYL2, ATG5, TBK1, CD247, TAB2, HDAC4, MOB1B, CSNK1G1, BAZ2B, DTNB, PLCL1, SIPA1L1, EPB41, CCNY, RNF19A, TRAF1, BCL2L1, SPPL2A, DCP2, SLAIN2, MYO1F, MKLN1, RNGTT, BTN3A1, UTRN, CERS4, SRPK1, SPOCK2, RHOA, SCAF4, SCFD1, PITPNC1, SREBF2, NFE2L3, RGS1, UGGT1, HERPUD2, VTI1A, TANK, SERINC5, SLC9A8, ORC2, TAFA2, CLASP2, PIK3CB, IFI16, PRP4K, PHTF2, IFNAR2, STRN3, ABHD3, CYLD, MNAT1, PIK3CA, PPP3CB, JARID2, ZNF33A, FAM135A, UBE2G1, FYN, PPP2R2A, SMAP1, TNFAIP8, EPS15, TNFRSF1B, BIRC3, RBPJ, AKAP13, SLC9A9, MIA2, CRADD, ARPC1B, RSRC1, SERPINB9, IL7, SLC10A7, TAX1BP1, IP6K1, KIF5B, SLC4A7, NIN, CREB1, FOXO3, TMOD3, MSN, MLXIP, TRIM22, ACAP2, IQGAP2, KIAA0232, CCDC7, SENP5, UBL3, LPXN, GOLGA8B, PTGES3, TGFBR2, MARK2, TFRC, MLLT3, ATP9B, OPRM1, BFSP2, ABI1, KSR1, MED27, DIAPH1, CCND2, BATF, DDHD1, TCF20, MTM1, KDM3B, SIPA1L3, DECR1, STK39, SPIDR, LYPLA1, VCP, DENND4C, BBS9, TAP1, RCSD1, INPP5F, SMARCAD1, HIVEP1, MAP2K5, ERAP2, STXBP5, PPP1R2, RBBP6, SEC11A, TM9SF3, VPS13A, LRRC8B, CHFR, TAF3, PRKCH, SNX29, CD6, CADM1, TOX2, MAP3K14, BIN2, NAP1L1, ATP2A2, RSBN1, WDR7, CHD2, LIMK2, SBNO1, PDE4B, NCK1, SPAG9, SESN1, LONP2, VOPP1, CRTC3, SMAD3, TXNIP, DOCK11, CYP20A1, ITGA4, RFFL, LRRFIP2, CKLF, R3HCC1L, IL12RB2, ABCG1, STAMBPL1, CAMK4, GTF2F2, SNX14, NFX1, RAB12, MAP4, STIM2, XAF1, PHIP, SLA, PSTPIP1, CHST11, PI4KA, ATOSA, NFKB1, RPRD2, B4GALT5, CDC42SE2, EXOC6B, SMC3, SEMA4D, DYM, ARAP2, CLEC16A, WASHC3, ZC3H8, DGLUCY, TNKS, ATF7IP, HERC4, ZEB1, NPC1, GRIK1, VRK2, ANKRD13C, SMC4, RAD21, MCF2L2, MEF2D, ARHGAP4, NABP1, STAT5B, YPEL2, CARD8, CERK, PRKCQ, ARHGAP10, FOXP1, WNK1, XRN1, KLHL2, SPOP, VMP1, RASSF3, ATP13A3, ATP2B1, PELI1, RASGRP1, MT-ATP6, SP3, CDR2, GNA12, ANKRD36, MRTFA, PAM, CLEC2D, BTBD9, CEP120, CSGALNACT2, EEIG1, STK24, WTAP, PTPN11, ZNF831, FYCO1, MX1, RPS6KA3, MOSMO, LPIN1, XKR6, TRAF3IP3, RBM27, NCOA1, SH3BGRL, TMC8, NUCKS1, PARP15, DENND4A, MAP3K1, CAMK2D, LRRC8D, TMEM154, ZNF789, PSIP1, TRAF5, BICDL1, ARID1A, GPCPD1, PDS5B, FARS2, PKN2, IKZF2, PYHIN1, LYST, SLFN5, PIK3CD, STARD9, ANO6, PSEN1, PHACTR2, DENND1B, DLGAP1, LASP1, UBE2E1, GATAD2A, RDX, TRIM44, MAML2, RCAN3, DLG1, VEZT, ANKIB1, PTPN2, EXOC2, RTKN2, B2M, CUL5, APC, MAPK14, REV3L, NR2C2, ERICH1, ANKRD10, NNT, HIPK1, INVS, SAMSN1, ARHGEF12, BACH1, MED13L, TNRC6C, ENOSF1, IKZF1, IMMP2L, OGDH, BTG1, JAK2, BRD10, CD44, MYH9, TRIM5, NLRC3, UMAD1, CEP85L, ARHGEF3, LCOR, ARHGEF6, INPP4A, ELMO1, BMAL1, HIPK2, TSPAN5, SMAD2, TBL1X, KCMF1, INPP5D, HDAC8, ARIH1, TBC1D14, IQCB1, ROCK2, SARAF, REPS1, STX8, LIMS1, MAD1L1, TAPBP, PTPN9, CCSER2, CEP192, MARCHF3, PIK3IP1, SGK3, MECP2, MTDH, SECISBP2, ZMYM2, MAF, WWP2, BTAF1, SYNE1, SIN3A, LPP, PLCL2, CAB39, COTL1, HLA-F, RASAL3, TMPO, ANXA11, PRDM1, OXNAD1, ARHGAP18, VWA8, HK1, MTF2, WDR37, STK10, XYLT1, ERP44, CLYBL, CSTF3, MOB3A, EPC2, PARP12

Column: 13062_2025_691_MOESM5_ESM.xlsx-Plasma_cells-gene
Genes (75): ATM, FCHSD2, FOXN3, CLPTM1L, NCOA3, DOCK2, SFMBT2, SMCHD1, BICD1, CREB3L2, SEC14L1, RUNX1, RABGAP1L, MED13L, WWOX, MYO1D, SEL1L, PDK1, ATXN1, ELL2, SPATS2, FAF1, GLCCI1, MSI2, TENT5C, MTDH, CEP128, SEC24A, FUT8, GAB1, DENND5B, SCFD1, POU2AF1, HSP90B1, MAN1A2, GLS, DNAJC1, ASB3, AFF1, CDKAL1, FBXW7, RALGPS2, SYNE2, MAN1A1, HSH2D, PLCG2, CHST11, XBP1, ITPR2, ST6GAL1, SEL1L3, TXNDC5, FNDC3B, AKAP9, SSR4, MZB1, ANKRD28, NEDD9, GMDS, B2M, ZBTB20, CPEB4, TPD52, VOPP1, ARHGAP15, TXNDC11, FNDC3A, RRBP1, ELMO1, HERPUD1, MBNL2, TOP6BL, SND1, LRBA, MEF2C

Column: 13062_2025_691_MOESM5_ESM.xlsx-Endothelial_cells-gene
Genes (2127): FGD6, TMEM14B, ACTN1, YLPM1, CDC73, FBXL20, MAGI2, DEAF1, WIPF1, TLE5, RBL2, NR2C2, CENPC, BBS9, SMG7, HDAC4, CRIM1, TRIM22, KALRN, GTF2F2, PDIA3, LMF1, EIF5B, HYAL2, CTBP2, ADAM10, HSPG2, KDM6A, DOCK4, FAM241A, SNX14, HLA-C, SLC60A2, TNKS, ELMO1, GAB1, PARVB, TENT4A, MRTFB, CAND1, TAP1, UBN1, SLC25A16, MGLL, NDUFAF6, ASAP1, TMEM181, MICALL2, FNDC3A, PCMTD1, EVL, VWF, ACO2, LAMP1, SH3TC1, ALPK1, MED14, SOS1, NIBAN2, ZNF704, CHST15, TIPE1, LAMA5, PI4KA, VPS8, STAT2, USP13, WDFY3, B4GALT1, SMYD3, AAMDC, RLF, PPIP5K2, KIF13B, SMAD2, ACYP2, CDC123, RNF145, PALS1, MAPK14, MBNL2, CDC14A, GNB1, SUCLG2, GRB10, ST3GAL3, PDLIM5, COPB2, MGA, DENR, EMP1, MSI2, MAN2A1, STAT5B, EML4, RNF149, ACACB, ELF1, NHERF2, PELI1, QKI, IQCJ-SCHIP1, JAK1, OGDH, MARK4, DYNC2H1, SUN1, CALD1, TGOLN2, FAM222B, DIAPH1, RNF4, MDM2, AGPAT4, ENG, UBE2E1, CNN3, NALF1, MAP2K4, RNF217, PRSS23, PCDH1, PREX2, CEP192, NSD2, RIF1, ATXN1, ATP11A, SHPRH, PDE6D, BNIP2, CDH13, PLCB1, EMCN, DNM3, TULP4, AGAP1, ILRUN, MIDEAS, P4HA1, UGGT2, ITGA5, JAM2, SRGAP2, SMURF2, RAD50, JAZF1, ARHGEF11, ARSG, EYA3, ARHGEF10, SCAPER, SMG6, LIMCH1, TBC1D23, ODF2L, CYYR1, UBE2J1, ACO1, CDYL, PTBP2, LMTK2, MAP4K4, SREBF2, CANX, MSRA, CDC16, TBC1D5, PABPC1, ABR, PTAR1, PLCL1, MMRN2, TMTC2, XPO7, PHACTR4, SH3KBP1, GOLGB1, TSPAN18, SEC24D, CLASP1, CALR, SMC5, ZNF91, PHF3, CCND3, WASL, KCTD20, LRP6, TANC1, EEF2K, SEC13, ZNF251, ZBTB46, TLN1, TNFRSF10B, CHMP3, UBE2R2, KLHL2, RPS6KC1, ABL1, NBR1, FAF1, MAP4K5, GOLM1, FRMD4A, COPB1, PIP4K2A, RTF1, MTOR, ELL2, APP, ANKAR, TNS3, SMARCA2, CMIP, CHSY1, ST3GAL2, UBA6, SLC2A13, SEPTIN7, AFDN, DNAJC18, UBE2H, TRIM13, LDAH, RALGAPA2, MED27, EPC2, CLOCK, GNAS, ZEB1, PAPSS1, DNMT1, STIM1, DTNBP1, MT-CO3, THSD4, CRLF3, DDX24, IQSEC1, ABCC1, CEP290, HDAC5, AOPEP, FOXJ3, RAB12, RPS6KA3, WIPI1, TAPBP, CCDC7, SHE, DNHD1, IL15RA, MARCHF3, CCDC66, RANBP2, ANKRD36B, PILRB, ATOSA, NEDD9, ZNF652, SH2B3, TMCC1, DYNC2I1, ZNF37A, PDZD2, MTHFD1L, JARID2, LRBA, AGO3, UBE2Q2, KLF3, SRGAP2C, RPH3AL, ATE1, TMEM117, NCALD, DNAJC5, GALNT1, INTS6, DIAPH2, APPL1, VAPA, RGCC, RFX3, TBC1D1, SRP54, ZNF521, RUVBL1, NFATC2IP, MDN1, H3-3B, DGKD, SLC22A23, CASP4, AGO4, BABAM2, FAP, ITGA9, BTBD9, TMEM255B, RUSC2, NEDD4, RYK, POC1B, RILPL1, GSE1, LMCD1, TRAPPC9, RASGRF2, RBBP6, CTTN, FRS2, HIP1, ITPR1, CAVIN2, ABCA1, CCDC93, UBE4B, YAF2, ST6GAL1, ID1, HIPK2, PPP2R5E, CDC42SE2, MTERF4, SOX5, SERPINB6, PCNX4, EFCAB13, CNST, ZNF75D, FERMT2, UBR2, HIF1A, SWAP70, PSIP1, FLT1, NCOA7, TRIM24, RFTN1, FMNL3, USP45, CDC42BPB, TPM1, SPARC, ADIPOR2, BAZ2B, BNC2, SPIDR, STRAP, PODXL, TPM4, UBE2B, PITPNA, TGFB1, MT-ND5, SETD3, DCUN1D4, XPO6, USP32, XXYLT1, HRH1, ZNF800, MYO10, NRDE2, DRC8, MAP3K3, EIF2AK4, CCDC85A, APLP2, TBL1XR1, ZNF44, HIVEP2, TNKS2, URI1, INVS, RUNX1T1, ZMYND11, TRIM25, PARP14, DEK, IMMP2L, HMGB1, MEF2A, RPRD2, UXS1, SCARF1, STRBP, MYO6, GPCPD1, CCSER2, DLL4, ABCG1, DDIT4, FOS, EIF3J, DNAJB14, VPS45, NUP160, FOXK1, TAOK3, PIP5K1C, SEC24B, BCAP31, TAF3, SNTB2, SEC31A, IBTK, MCL1, DNAJC10, MAP4K3, FILIP1, SLCO2A1, ARPC2, DENND3, DGKE, PARP9, TTC28, DCAF5, FOXN2, ST3GAL1, MICAL3, WDPCP, RAB1A, WDR44, MICU2, DHRS3, B2M, PCDH17, DACH1, ARFGAP3, SPIRE1, ZNF277, PKN2, TMC6, TNFRSF10D, KTN1, NECTIN2, DNAAF9, ETS2, MBTD1, FLOT1, ARHGAP12, TRMT11, ARF1, TDRD3, GRB2, ATP6V0A1, FKBP1A, RSRC1, SPAG9, SRGAP2B, RNF213, MPDZ, ARAP3, TM9SF2, VPS37B, SMURF1, DEPDC5, JAG1, ZNF292, MT-ND1, PRKN, KDM3B, SCP2, DNMT3A, RAB11A, ARFIP1, CCM2, SECISBP2, CHFR, CDKAL1, MFSD11, NOVA2, CDK6, PPP4R2, SMAD3, CARD8, CYSTM1, ABL2, WDR26, MARK2, DENND11, CEP57, PPM1F, AHCYL2, DENND6A, MACROH2A1, USP3, ZNF608, HK1, FBXL7, FAM177A1, PTEN, RUNDC3B, EIF4G2, FBXO38, SKI, C2CD2, ZDHHC20, EPB41L2, COG6, CUX1, PICALM, MORC3, OTULIN, SOS2, ARMCX4, CRK, IPO7, CFDP1, TVP23C, ARPC1B, MRTFA, STC1, MVP, SLC7A6, TM4SF1, BTRC, CDC42BPA, STK39, STRN, MBNL1, EIF4B, DCTN4, ZNF235, TMF1, CNKSR3, ZNF451, BICD1, KPNA1, BIN3, JAM3, SLC35D4, FNBP1, MYO18A, PIEZO1, AAK1, EIF2AK2, PEX14, CACUL1, KCNQ1, RALY, BRD10, AGTPBP1, NREP, CHSY3, LAMB1, ARID1A, FOXP1, CC2D2B, ZNF385D, NLRC5, ATG16L2, EMSY, PLPP3, FBXL5, CSNK1E, APBB2, IRAK3, ARRB1, ATP9B, EIF3A, DISP1, LARP4B, DENND4C, LIMK2, SYNE2, SLMAP, ANKRD26, ERICH1, PIAS2, RIN3, MINK1, KIAA1671, MGST3, HTRA1, CTNND1, ARB2A, SRSF4, ATG2B, RIC1, MYDGF, DLG2, ESR2, CMTM8, SURF4, RNF13, CADPS2, GFPT1, ATRN, WTAP, SFMBT2, PJA2, CIAO1, VAV3, ZC3H7A, FRY, OPTN, FGFR1, BRD2, POLR2A, LHFPL6, FAM219A, BCAM, DAAM1, RNF19A, ARHGAP26, MT-ND2, MLXIP, GFOD2, STX8, SHOC2, PPM1D, MT-CYB, ST8SIA4, TMEM184B, PPP3CA, MCAM, SPRED2, LIMA1, MT-ND3, RPGR, GIT2, PIK3CA, IGF1R, TRIM5, C1orf54, RESF1, MBD2, GRK5, ADAMTS9, APOLD1, SIK3, LRCH1, ZMYM2, AHDC1, PPFIBP1, NBPF15, TMEM87A, PCSK5, GATAD2A, SHROOM4, KIAA0586, TSPAN5, GOLIM4, FYN, OLA1, DENND4A, OSBPL3, ATG7, CLDN5, INSYN2A, TTC21B, CAMSAP2, EPS15, KIAA1217, ARHGEF7, SND1, HPCAL1, ATP6V1H, WDR7, SMAD1, AFAP1L1, UBE2E3, CHD9, PRKX, ATXN2, SOD2, RNGTT, VASH1, MPHOSPH9, AHR, CERK, ITGA8, MDFIC, ATF7IP2, NCKAP1, BTD, SIRAL2, RAP1B, SPNS2, FBXW7, HSPA5, RILPL2, PREX1, MCU, RAPGEF1, KLHL5, ITPR3, KIAA0232, MEF2D, CLEC16A, POLR2B, CDK17, FNBP1L, IFNAR2, MYRIP, RCOR1, PTPN9, TMEM59, BTBD1, ZNF532, MGAT5, FBXO33, PLEKHG1, IREB2, ERG, ETV6, DTD1, RAI14, HMBOX1, VCP, MIS18BP1, YES1, LCLAT1, IL3RA, SERINC5, PTPRB, CTTNBP2NL, AQR, SLC2A3, PPP2R5C, IL15, IARS1, NR2C1, PIGL, NCOA2, STAU2, RELL1, NAA16, KAT2B, ANGPT2, TEAD4, IVNS1ABP, SPOP, MSH3, CREB1, PEAK1, SEMA6B, CUL5, B4GALT5, SPECC1L, MCPH1, CFLAR, BCAP29, LAMC1, DGKZ, LONP2, DUSP1, ENOSF1, DCP2, CPNE5, MCF2L, RASAL2, NLK, CRPPA, SYN3, ZC3H7B, GOSR2, KIF1B, IGFBP3, FLNA, BMPR2, CASD1, DPYD, DLGAP4, TANK, PDE7A, XPO4, ATP2B1, OSMR, WDR37, FBXO34, SBF2, MAP4, RASSF3, CTIF, NFAT5, ATP10D, NRP2, CPNE8, KANK2, EPHB4, SCYL2, NAA35, SUMF1, CHST11, SSH1, MAX, PLSCR1, CLASP2, PRKD2, LTBP1, TSPAN14, NFIA, ZDHHC21, AFG2A, CAST, ST3GAL4, PAM, DDX21, CYP20A1, NOX4, PTBP3, TBC1D2B, WSB1, CPEB4, TBCD, NAPG, YWHAZ, RAB11FIP3, GLS, DOCK6, PSPC1, DYSF, DECR1, EPC1, HP1BP3, SPTAN1, CBLB, FEZ2, HBP1, ELP4, GLIS3, PRH1, NBEAL1, SRGAP1, SUGP2, TPM3, XPR1, PPP2R5A, TOGARAM1, KDR, VMP1, VPS13A, PLXNA2, CSTPP1, LPAR6, PLD3, PPA2, MYH10, FAR1, UEVLD, JAG2, DDAH1, SCAI, ARHGAP29, SNRK, WRN, YME1L1, MORF4L1, ATF7, PLCL2, AMZ1, KATNBL1, PSMF1, MOSMO, SCFD1, FHIP2A, STARD9, ITGA1, SERPINH1, XAF1, SPTBN1, NES, SERINC1, ZKSCAN1, LNPEP, CRTC3, HOOK2, OSBPL1A, MAP2K1, GPBP1L1, GALNT18, SLC12A2, RASGRP3, COL4A1, FUT8, PECAM1, BTBD10, DYNC1LI2, ZHX3, STOM, ZNF33B, KLF12, STXBP5, CDC42, ZNF33A, EIF4E, TBC1D4, HIPK3, DYNC1H1, ARHGEF3, CORO1C, DIPK2B, SPRY4, GNA12, SEC63, MYO1B, ACSL4, STARD13, MT-CO2, ZNF280D, ADAM9, SH3GL1, PPFIA1, TRAK1, SLC39A11, ACTR3, KPNB1, KIFC3, WWOX, ST7L, DLC1, RBBP4, ANAPC10, FLNB, TIE1, ABI2, RUFY2, ZNF710, PRKD3, SPATA6, CAMKMT, NOTCH4, CPLANE1, HADHB, KCTD15, SCMH1, CCDC88A, LRRC8C, SHC1, FAM13B, ACSL3, FLI1, EEA1, PALM2AKAP2, DHRSX, BTBD7, RABGAP1L, ZNF423, PITPNB, SLC39A10, SH2D3C, CTNNA1, TRIO, PXN, CDS2, MAP3K4, ANO2, SLK, EGLN1, TCAIM, SHANK3, RGS12, VWA8, CARHSP1, RGL1, HSPA9, WWP1, HSP90B1, NR4A1, DLG1, AFAP1, DST, DHRS7B, DEPTOR, ANKH, ACVRL1, YPEL2, SEPTIN9, TRERF1, CDC42EP3, YWHAG, PCED1B, KANSL1L, GBE1, RAP1A, ITPR2, LDLRAD3, SSBP3, BCL2L14, UBE2G1, STOX2, PPP1R12B, MNAT1, SSH2, EIF2S2, PACS2, RAB27A, RIMKLB, ZFX, MTSS1, MIPOL1, SYNJ1, TACC1, SLCO3A1, ZMYM4, TTC13, TACC2, TBC1D9, PPP4R1, ZFYVE28, PKN3, USP48, ARHGAP18, WWP2, SP3, PRKAR2A, NFX1, TASP1, SH3RF1, MAML2, TRIM56, LRPPRC, DUSP16, NDUFS1, AHCTF1, FBXO31, FDPS, TCF4, PSMD1, CEMIP2, KPNA3, ENTPD1, RDX, HLA-E, GALK2, HIVEP1, OPHN1, WNK1, SPARCL1, NOSTRIN, PTPRE, ERBIN, MECOM, EPSTI1, RAPGEF4, ASPH, CBFB, NCK2, GOLGA3, TFDP2, SH3BP5, SLC35G2, WDR27, ZSWIM6, ANO10, PALD1, HLA-B, KLHDC10, UBAC2, ABLIM3, FAM135A, TP53BP1, MACO1, SIL1, ZFHX3, ARID4A, MARCHF5, CHD3, EFHC1, SEMA6A, PLS3, BAZ1A, PCNX1, NFKB1, CCDC91, ESYT2, KBTBD2, MIA2, RERE, PACS1, UNC5B, ANO6, TRAM2, BCL2L13, ARHGAP17, ABLIM1, KLHL24, BACE2, SLC9D1, RTN4, VCL, ZBTB20, RTN3, PALMD, YEATS2, BRWD3, TNRC6A, YWHAQ, SLC5A4, GNA14, TMEM245, SIPA1L3, NPDC1, SPC25, USP6NL, MRPL33, KLF2, ZBTB16, CNOT2, MYO9A, ERGIC1, TSC22D1, PML, ATG5, MGMT, ANKUB1, SYNE1, HIVEP3, DGKH, GHR, GBF1, NAV1, PPP2R2D, PGM2L1, MAPKBP1, ZMIZ1, TSPAN9, ATF7IP, PIK3C3, ITM2B, XPC, OXNAD1, KIF5B, SPAAR, MYO15B, RAD51B, CHD1, ANKS1A, GSN, POLA1, MTX2, MCC, EHBP1, PHC2, NDST1, LUZP1, LYST, ARHGEF12, PHF21A, FANCC, FGF12, ULK4, NFIC, SESN1, NBDY, STK17A, SMAD5, MTCL2, ANKRD36, FAM91A1, TCF7L1, CAVIN1, RORA, TMCC3, TIAM2, CACHD1, DUSP6, NHLRC2, FRMD4B, RASA1, ROBO4, SHLD2, PLXDC2, LYPLA1, CSPP1, FBXO28, ZNF609, VPS54, ITGB1, TMBIM6, THADA, SPIN1, INO80, PROCR, SMAD6, ADGRG1, PHACTR2, RCBTB2, SECISBP2L, CHD7, N4BP1, NHSL1, TJP2, SHISA5, EFR3A, IPO11, CACNA1C, LIMS2, EPS8, TCHP, ARHGAP21, ASB3, SGK3, HECTD1, ADD3, ZBTB35, NVL, RNF144B, TGFBR2, MT-CO1, MTF2, RANBP17, PLEKHM3, HLA-DRB1, NUFIP2, INPP5D, TUT7, EPB41L4A, NSMCE2, UBE2W, DCAF7, AEBP2, FBXO25, AMBRA1, TUBB6, UIMC1, NCOA1, FNDC3B, PIK3CB, NAP1L1, AGPS, NBAS, TMOD2, TAX1BP1, UBA2, NPC1, HGSNAT, PPP6C, RC3H2, MAGT1, HDGFL3, GFOD1, EPN2, PLPP1, IGFBP7, CTDSPL2, MT-ATP6, ST6GALNAC3, DYM, TM9SF3, BCR, COG5, KANK3, ZFYVE16, CYTH1, NLRP1, PITPNM2, EIF5, NR5A2, ETNK1, ATP11C, AGO2, UCK2, RPAP2, ADK, GUK1, GARRE1, PKD2, SMIM14, SLIRP, ZHX2, ZFAND6, GPATCH2, GCC2, LAMA4, FOSL2, SNX4, PTPN14, PHF14, HDAC7, ANKIB1, FGD4, TNFRSF1A, PTK2, CCDC60, MSN, ATP1B3, EIF3H, CD93, PRR5L, TOX2, ATP8B1, MRPL1, PMM2, EMP2, ENAH, MT-ND6, TNRC18, PHF20, EIF4G1, NXN, RBPJ, STAG1, ADAMTS6, GALNT10, OSBPL10, SNX25, KDM4C, PDCD4, KLF6, IFI27, PLEKHA1, PSMG4, PDS5B, COL4A2, ATP6V0E1, JAK2, LCOR, ATXN7L1, CCDC50, CD302, EML1, ABCB1, PTPRM, PPP2CB, CGGBP1, LPGAT1, ZNHIT6, COLGALT1, RPS6KA2, NRIP1, IL6ST, IER2, DIP2C, WNT2B, MAN1A2, BTNL9, SGMS1, ME3, ECPAS, SESTD1, TDRP, BMP2K, ATM, ZNF518A, RAB6A, TMEM204, TMTC1, INSR, NRCAM, PPP3R1, WDR59, CAPZA2, RFX8, RAI1, EHD4, PDGFD, REEP3, EXOC5, ZCCHC7, CALCRL, BCL2L1, CHIC2, RAD54L2, UQCC1, PPP1CB, SEPTIN11, RIGI, EIF4G3, RBPMS, SH3RF3, PSME4, LDB2, PBX1, STAB1, NDRG1, GANAB, DMXL1, ZNF721, UHRF2, WWC3, DISC1, CWC27, ACOT9, RFX7, AP3S2, HERC4, E2F3, KDM3A, MYO9B, CERT1, TSC22D3, PIK3R1, SAT1, SEC11A, TAB2, PPP1R13B, RALGAPA1, CPQ, CAMTA1, BBX, ATP11B, PELI2, P4HB, PRKCH, SLC23A2, CRYBG3, LRSAM1, SUCLA2, MICU1, EXOC3L2, RGS3, RAPGEF3, IFNGR1, CFH, EVA1C, RB1, ATR, COL18A1, WASF2, AUH, KCNN3, AP2A2, POU2F1, RNF220, COMMD1, EIF2B3, CREM, TMEM131L, KCTD3, MYO1D, MCTP1, MXD4, ASCC3, PTPN4, ABCD3, ZNF83, TEAD1, IFT140, ZFAND5, ZNF366, RAP1GDS1, PCCA, RREB1, GNAI3, ARHGEF15, ARIH1, FZD4, WDR43, FGD5, ETFA, MLLT3, KIF2A, MT-ND4, SMCHD1, PRKD1, QTMAN, INKA2, MAN1A1, CD59, RBFOX2, XPO1, THSD7A, SLC20A2, PLCB4, LARP4, MECP2, FBXW8, PSMB7, MSRB3, PARD3B, UTRN, PRKDC, PRP4K, NAV2, SLC25A37, LPP, BLCAP, RASA2, RAB3GAP1, DOCK8, DDX10, ZNF565, CAB39, INPP4A, NFATC3, PFKFB3, CLIC4, VEGFC, SPTLC2, IP6K1, RO60, IFITM3, PLEKHM2, RALA, COL15A1, YTHDF2, FARP1, SPPL3, BACH1, TECPR2, ALG13, NPTN, ARHGAP5, SLC10A7, HDAC1, FAT4, LRRFIP1, POLR1C, MLKL, ACBD3, LDLRAD4, REPS1, ZBTB1, RAPGEF5, PRKAR1B, RBMS3, SUSD6, DIP2B, KIF13A, FCHSD2, MTUS1, MKLN1, DPH6, LRRC8A, SPSB1, MID1, SH3D19, EXOC2, ATG10, TSC22D2, MAST4, FCHO2, ZNF438, NOTCH1, XIAP, PARVA, KHDC4, NUBPL, RAB18, PHLPP1, MYOF, USP12, MYO1E, ACTN4, ATF6, CWF19L2, FARS2, PRORP, EXOC6B, FAR2, NEK7, SKIL, CHCHD3, RFC1, TNS1, MTA3, SCLT1, RAMP3, SLC25A13, GAB2, STK38, SEC23A, EFNB2, PTP4A3, ZNF618, SUPT3H, LMNA, NCK1, EPAS1, DDI2, NT5C2, UBXN7, IFT43, SIPA1L1, ANKRD36C, DRC9, NT5C3A, RB1CC1, ZNF644, WASHC4, A2M, SRBD1, PHACTR1, RALB, ERAP2, FOXN3, MED13L, TNFRSF1B, MAP2K5, ADARB1, UBQLN1, TASOR2, PPP1R21, STXBP3, REEP5, ZNF506, RAB7A, FAM168A, NUAK1, ANKRD10, ECE1, FAM53B, PIK3C2A, MAGI3, ADGRL4, TBK1, GPATCH2L, NOD1, SLC44A2, GSK3B, CSNK1G1, VPS35L, CEP68, CCNL2, GMDS, MAPKAP1, CSNK1G3, ITFG1, ATP2B4, PDE8A, PON2, SNX3, OSTF1, FNIP1, SH3BGRL2, TOP1, PRRG1, PDE10A, WWTR1, SEC22A, INTS10, NIN, DCAF6, MTR, PDSS2, SPRY1, IRF2, AKT3, PHIP, TRIM38, PITPNC1, TRIM44, KDM5B, ABHD18, OXR1, METTL15, LATS2, EXT1, IFI44, USP36, CPEB3, KPNA4, ADAMTS1, CTNNB1, KANTR, ANKRD28, TJP1, AKAP13, BCAR1, GOLM2, WDFY1, NAA15, BICRAL, SNX29, DOCK1, HLA-F, TPST1, C2CD5, PKIG, HLA-A, CBFA2T2, ARL5A, TANC2, FAF2, CLIP1, R3HDM1, RRBP1, TMLHE, HYCC2, ZMYND8, KLF7, TEK, MAGI1, MCM9, VTI1A, TMEM65, DYRK1A, VGLL4, FBXL17, MGAT4A, NAMPT, VWA1, ZNF407, TBC1D8, TBCK, TUBGCP2, CHD2, SH3PXD2A, CMSS1, ARHGEF2, CCNH, RAPGEF6, MTMR12, AHI1, HEXA, ERP44, COMMD10, LOXL2, MT-ATP8, MAP3K2, FOXO3, ITGAV, MFAP3, EPG5, MED15, FER, ZNFX1, WDR1, TMEM44, ARHGAP31, CAMK1D, SYNPO, PCYT1A, TGFBR3, MAD1L1, FASTKD1, NASP, NCOA3, APC, G3BP1, ACER3, VASP, MAST2, DENND1A, USP25, HNRNPA2B1, HM13, CPM, CREB3L2, CLCN3, ZNRF1, SAE1, PARP4, DOP1A, FMNL2, MTDH, DENND5B, USP15, RABGEF1, INPP5A, RFTN2, ITPRIP, GOLPH3, ATXN3, PTPRG, CBL, MPZL1, MTAP, TRIP11, CXCL12, EIF3B, STRN3, DDX60L, DENND5A, CEP85L, EXD3, SLC9A9, FOXO1, BCAR3, CCNYL1, JMJD1C, NHSL2, LRRFIP2, ANKRD13C, XRN1, RCAN2, TAF2, CNTLN, AFF1, IFI16, MTMR2, ROCK2, SLC12A6, CNOT10, CDC27, NUP153, SEC62, HDAC8, MAML3, ANXA2, SLF1, OSBPL9, ZNF544, SP100, CBR4, ESAM, SVIL, ZNF654, NSUN6, PDGFB, SIK2, PNKP, LMBR1L, SPRED1, ZNF814, IL4R, ITGA6, ADGRL2, SASH1, USHBP1, FNIP2, ITSN2, AMOTL1, AFF4, TGM2, PUM3, PIKFYVE, DCLK2, DDX5, SMAP1, ASXL1, GALNT2, PCSK7, CPD, STAT3, ZC3HAV1, UBE3D, PSMA6, ACAP2, RANBP9, SLC4A7, STK24, STX12, PHKB, FXR1, NRF1, CEP170, MYH9, HEG1, ERCC6L2, ZNF160, BTAF1, GPHN, CYRIB, SAMD9L, TLK1, REV3L, IGFBP4, TTC7B, BAZ1B, DOCK9, SULF2, ANKRD50, SUZ12, SLC71A2, ST3GAL6, ITPKB, CAMK2G, RAPGEF2, MTCH1, RHOA, SPATS2, ARL15, RBMS1, ELK3, PLVAP, SAMHD1, LARGE1, STIM2, STK10, FBXO9, JCAD, ASCC1, NEK1, SLC38A9, SH3GLB1, ZCCHC14, DGLUCY, RYBP, CDR2, PLXND1, DAB2IP, MTMR3, ZBTB38, MIB1, LRMDA, SBNO1, SNED1, GNB4, FBN1, TMEM135, TIMP3, RHOJ, PTPN12, PPP1R16B, KPNA6, GBP2, RIN2, TNPO1, PIK3R3, TAF1, KLHL20, VIRMA, NFIB, ERC1, IPO9, RBMS2, HECW2, PTTG1IP, ARMH4, CASP10, ABLIM2, PIK3C2B, GNS, TUG1, FBXO42, SLC30A7, STXBP1, UACA, SLC44A1, CD34, ITSN1, DPYSL2, FHIT, CALM1, PACSIN2, FBLIM1, PTPRK, ADAM15, PTGES3, CA2, MTFR1, PLEC, SORBS1, PBX3, COA1, UBAP2, KIFAP3, SUFU, PPP3CB, IQGAP1, KIAA0825, PER1, CAMK2D, PDE4B, RNF130, RNF38, SHOC1, DROSHA, HIBCH, SLFN5, ATP2C1, DRC2, KCMF1, MLEC, ARHGEF28, AFTPH, DCAF10, ABI1, ARMH3, SERINC3, DENND2B, CAPN7, CSGALNACT1, SCAMP1, MAPK8, PARG, DNAJB6, ZDHHC14, PLD1, BCAS3, PDE7B, PDLIM1, PKN1, SMAD9, PKP4, FOCAD, CNOT6L, CEP112, SLC38A2, TMSB4X, VPS50, MACF1, UNC13B, ADCY4, RAB31, NOS3, PHLDB1, ZNF586, TCF7L2, TENT2, HS2ST1, SMC6, MAP1B, SORBS2, GATAD2B, FILIP1L, PRKCE, ETS1, VIM, HEATR5A, MBD5, CALCOCO2, SPPL2A, PHTF2, MLLT10, ICA1, SNX9, SDCCAG8, ELOVL5, TSPAN15, AUTS2, STK3, CYFIP1, SMARCAD1, TFCP2, AKAP9, ELF2, HUWE1, XRRA1, WWC2, LYN, DYNC1I2, VRK2, GIMAP8, CDC37, HMGN3, BMERB1, RSU1, SH3BGRL, SAMD4A, ACACA, CDK8, OSBPL8, CDH5, PDE5A, CRADD, GNAQ, IFNGR2, NAV3, LIMS1, TMEM150C, EPHA4, PLCG2, SEC14L1, NR3C1, DDX3X, VOPP1, ZRANB3, CHD4, CD2AP, UBE2E2, RASIP1, MEF2C, KMT2A, SLC25A12, PARN, ANXA11, UVRAG, TSHZ2, MYSM1, SRSF10, LIMD1, CHKA, SYNJ2, ASAP2, FN1, ORC2, SLC25A24, SARAF, SENP5, KAT6B, HIBADH, PDE4D, TOM1L2, LMBR1, TRIOBP, RUFY3, KRAS, DNAJC1, ADGRF5, ATF6B, FBXL4, TNS2, TMOD3, UBE2O, EXOC6, NOL10, CDK19, ANKRD6, RICTOR, NID1, CDYL2, LATS1, CYTH3, TTLL5, RECK, EGFL7, ADGRA2, EBF1, TMEM233, VEZT, ARID5B, CTCF, NRP1, EVI5, RAPH1, HOOK3, SIPA1L2, SANBR, ECSCR, CASK, TET2, LCORL, PPCDC, PPP2R2A, TFPI, CCNY, CAP1, ATP2A2, FLT4, FBXW4, PLAT, GRAMD1A, COBLL1, UNK, ZFPM2, RAB28, SCFD2, PPP3CC
